Paper: PMC9271570
Gene lists read by software from the paper's tables and supplementary files (Rummagene). Names were converted to human gene symbols, whatever the organism studied; row order is not kept.

Column: Table_3.xlsx-Tabelle1-Unnamed_1
Caption: Click here for additional data file
Genes (8): LAG3, FOXP3, TIGIT, CD274, BTLA, CTLA4, EOMES, CD244
